Paper: PMC5025606
Source: Rummagene, which extracts columns of genes from supplementary tables. Genes are given as human symbols even where the study used another organism, and not in the table's order.

Column: 13045_2016_320_MOESM1_ESM.xlsx-Foglio1-Unnamed_2
Genes (19): CHD2, BIRC3, NOTCH1, BRAF, PIK3CA, TP53, DDX3X, SF3B1, PTEN, POT1, KLHL6, XPO1, KRAS, ATM, FBXW7, ZMYM3, NRAS, MYD88, CDKN2A

Column: 13045_2016_320_MOESM2_ESM.docx-0-Unnamed_0
Genes (20): MYD88, XPO1, ZMYM3, POT1, NOTCH1, KLHL6, NRAS, KIT, ATM, DDX3X, PTEN, SF3B1, FBXW7, CDKN2A, CHD2, PIK3CA, TP53, KRAS, BIRC3, BRAF
